Source: Rummagene, which extracts columns of genes from supplementary tables. Genes are given as human symbols even where the study used another organism, and not in the table's order.

Genes (8): GAPDH, PPARG, HOXB4, CXCL1, IL6, FOS, IL10, RUNX1
Column: Table_1.docx-0-Gene_name
Caption: Sangon Biotech Co., Ltd. (Shanghai, China), and the list of sequences is shown in **Table S1**  Click here for additional data file

Paper: PMC8861523
